Gene lists read by software from the paper's tables and supplementary files (Rummagene). Names were converted to human gene symbols, whatever the organism studied; row order is not kept.

Genes (1657): CYP2U1, PYGO1, SLITRK6, CPSF2, TMED2, PROS1, ADAM10, IPO7, LRRC28, PAK2, MYORG, CDC42EP3, SPCS3, ERLIN2, IFT70A, RNF39, ITGB8, FRMD6, IPO11, EGLN1, TMEM169, WWTR1, CSRP1, CFL2, TECPR2, SLC35F1, HSPA4, LRCH2, CD99L2, MESD, WLS, ZDHHC20, SGTB, ATE1, TSPAN11, CILK1, ARF3, SMIM14, ELMOD2, PIP4K2C, GNE, SRARP, CYSLTR1, NEXMIF, STARD4, PAK3, REEP5, HRH2, LMOD1, PIAS2, SLC35A4, GCNT4, LRRFIP1, CES1, EXTL3, CNOT7, ANTXR2, PDIA4, NHSL2, ARCN1, RLIM, TMEM38A, LAMP1, APOOL, ELP4, PIGK, ENTPD5, FBXL5, SEC14L5, CBX5, PRICKLE1, FMN2, SCUBE3, MAPRE1, TGFA, NFIC, ATP7A, EIF5B, SSR3, SLC34A2, AAR2, BMPER, SPON1, SH3RF2, DCTN1, AHCYL2, MYO1D, GCNT1, ARHGAP1, TEX2, EPHA7, VTA1, RNF168, ALOX15B, MYD88, SCRN1, FMN1, SLC39A14, TRIM6, ABCC9, ATP8B2, CTSD, VGLL3, YIPF6, FGFR2, PROX1, BBX, ROR1, MANBA, MTUS1, ACOX3, ALDH1A3, NBR1, DENND10, DDI2, SERTAD4, SLC25A11, NAT2, TMEM33, TUBGCP4, TCTN3, RNF125, CDKL5, PDGFC, ACOX1, SH3BGRL2, POLR3B, HHIP, SLC16A7, NWD1, KIF1C, SLC40A1, APC, PTGIS, RIMOC1, ARHGAP5, CHM, GYG1, RSU1, PAX9, PRUNE2, LRRC8B, LYRM7, FAM120B, IDI1, ITGA9, STEAP3, TMEM181, FREM2, CTH, NIBAN1, TTC9, GLCE, ZNF778, PEX26, HBS1L, FLNC, CMTM6, SLC29A3, RNF141, CTAGE1, CAP1, RNF38, SERINC3, PDP2, CHAMP1, RFC1, AP1S3, VSIG10L, EPHX2, B3GALT2, ALDH1B1, ERAP1, RAD54L2, DAG1, DDB1, NPTXR, NDP, ERMP1, PCDH10, LRP1B, ZCCHC24, CAP2, CAVIN2, VPS35L, FAM107A, DCBLD2, HOXA13, NAA30, PSEN1, PYGM, PPL, KAT7, DPYS, GPX3, ABRAXAS1, TM9SF1, PYGB, ATF7, ATRNL1, IRAG1, BNIP3L, CA14, ABHD6, PIGT, B3GALT4, CHRDL1, STAC, FLRT2, DLST, INSYN2B, LCP1, RNF14, CERT1, NEO1, AP2B1, MAPK1, TLN1, SLC35A3, RGS22, USP12, FAM114A1, KLHL21, BAG4, KLHL14, CYB5B, KIAA0513, GFPT1, TM7SF3, EPM2A, SBNO1, SLC2A13, ZNF827, FERMT1, CD177, TINCR, FBXL4, ACO1, FEM1A, TWSG1, PROM1, PREPL, PARP11, RNF11, MYO1C, COBLL1, ZDHHC15, BRINP3, FGD4, FOCAD, MYLK3, ILDR2, PDE11A, ENTPD7, SF3A1, MACF1, AP5M1, ACTC1, ATRN, SORCS2, ACTA2, VPS13C, CDCP1, USP27X, PSME3, HPDL, FAM177A1, PI4K2B, TMLHE, SPOCK3, SLC1A5, GPR155, MANSC1, DSE, MRAP2, ARG2, FITM2, TENT5B, ALDH1A2, NEFH, LRRC58, CYP20A1, PGM1, NCMAP, COL6A3, UBR1, KLHL27, ST6GAL1, LRRN3, SLFN5, GALNT5, EIF2AK3, CDK6, VWA5A, KCNB1, AP5S1, PIK3CA, FAM217B, SYS1, SLC30A1, HMGCLL1, YAP1, KIAA0408, ALDH6A1, EFCAB14, KITLG, NF1, GUCD1, IPO8, PPP1R11, TAOK1, SEMA3A, USP5, TMEM185B, MIGA1, PPARGC1A, GNG12, NT5DC3, ELAPOR1, WDR81, KCNK3, PPARA, CSNK1G1, CKM, GLB1L3, KLHL8, ADAMTS15, SLC7A14, TGFBRAP1, MT1M, PPP1R12B, TCN2, TMTC3, XPO7, NACC2, CTSB, KLHL42, KDELR3, ATL1, GPR107, P2RY13, RBBP9, CSDE1, PDS5B, HSPB8, MASP1, RAB9B, FBXO30, KY, SNX29, INKA2, ANGPT1, HIF1A, PTPRG, DIXDC1, ADCYAP1R1, CACHD1, CELF2, AP1G1, CRTAP, SGCG, SLC1A1, ANO10, OS9, B4GALT1, PTPN11, TAF3, PCDH9, CACNG4, AP3M1, FAABTP, SPTBN1, RAB5B, ZNF185, LMBRD2, PRPF8, PROK1, FUCA1, FRMD3, PIK3R1, CMTR2, WDR7, IDE, STT3B, AGPAT1, LPP, TMEM254, FAXDC2, PLOD1, MPL, OGN, PDZD8, TIPARP, SORT1, CAST, MAN1A2, CAB39, LIPH, RNF152, STOX2, FA2H, EFR3A, MYO5A, SLC2A10, CYB5R1, SYT7, TNPO3, FNDC3B, PABIR1, PRKG1, RPS6KA3, MRGPRE, RAB27A, EPHA5, CCDC8, WIPF2, ATP11C, DRD1, SEC24D, SSR1, MDM2, CD59, CLMP, ATP6V1A, NCEH1, NANP, KREMEN1, CHMP7, GBA1, PKP2, ADCY5, RPRD2, PGM5, F8, RSPH3, SLC38A1, INSR, BICRAL, ADGRG1, PANK3, PLXNC1, MAST4, EYA1, MFN2, SMAD2, ADH5, SIDT2, MINDY2, SIDT1, PBRM1, KLHL11, EXT2, LIPA, CCDC134, ABRAXAS2, ADAM22, RALGAPB, KIAA1210, ARHGAP35, TLR1, CNIH1, DES, SPRR2D, ANKFY1, MPO, DOLK, SLC2A5, ERCC4, ARPIN, CEACAM1, MTM1, MORC4, AGGF1, AP4E1, MCFD2, VWA8, CBR1, GALNT10, ACSS2, ZNF148, TRIP11, LHFPL2, SSPN, PRKACB, AREL1, PTER, ATP6V1D, UHMK1, TLR4, LNPEP, SRBD1, WDR31, SLC22A3, AFF2, TRIM44, LTBP1, STXBP4, CCNY, GALNS, KBTBD7, FZD5, TMEM192, MAP3K20, TOR1AIP1, CLCA2, SEMA4G, DFFA, FYCO1, LHPP, FCHO2, RIMBP3, ATP2B4, PLEKHA2, PLAAT5, PCYT1B, SERINC1, DHDDS, KDR, NLRX1, GXYLT2, PSMD7, TMEM127, SLC30A6, MMACHC, FERMT2, TMED8, PPP1R1A, PTPN14, HMGCR, AGO1, ABAT, PJA2, TMBIM6, BMP2K, UBE2J1, TOR1AIP2, SCARB2, FZD7, FHL1, ABCD3, TMEM167A, VPS4B, FOXO1, TENM3, VPS13D, GNS, CPNE6, SH3PXD2B, CPPED1, PTBP3, SLC18A2, ANO4, BNC2, NEGR1, POPDC1, AOC1, CPT2, CORO1C, FBXL17, FAM20B, AQR, PRKD3, HMGCS2, PTGFRN, PITPNM3, NKAPL, CNTNAP2, TTC39A, UEVLD, KATNAL1, SP1, SPOCK1, GIGYF2, EHHADH, MUL1, MMP16, LEPROTL1, UFL1, ZDHHC5, FAM168A, GALNT17, GRN, MEAK7, GRIA3, VPS53, PADI2, ACO2, CXCR2, FAM124A, KPNA3, RPN2, CALM1, SLC35F6, CYLD, XIAP, EVX2, EGFR, MAB21L1, LRP10, DYSF, ITGB3, ST13, TENM2, NBAS, UTP14C, KIF13A, ZC3H12C, SLC35D1, RIMS3, MET, RBPJ, DHFR2, CTR9, PPM1K, ATG13, TCP11L2, NLGN4Y, KCND3, NCKAP1, SOD2, MR1, FOXC1, BMPR1A, EXOSC6, FBXO21, SMAD9, EXOC5, AR, PPARGC1B, BLTP3B, ANKRD17, KCTD9, SGCB, EXOC2, TIMP4, CPE, PLPP6, CAPN6, CACNG1, MPP2, TRIP12, TRIM56, EPDR1, CTCF, INSIG1, TMPPE, BTBD7, MFAP3, PCDH18, SMAD1, SLC35C1, STARD7, TM9SF2, TBX5, TMEM121B, COG5, CNOT1, B4GALT6, ACTR8, CLN5, SLC9A2, VAC14, ZFP1, ST8SIA1, JAK1, NIPAL1, ERC1, SYTL4, VPS33A, ILDR1, PDE12, SMC1A, ESYT1, VPS37A, PDCD6IP, CLTC, MID2, SLC16A2, SWAP70, ITFG1, SRPRA, ARSB, DDAH1, NBEAL1, ZNRF3, CCDC178, CCSER2, ZBTB4, KCNQ5, GINM1, GM2A, ZNFX1, OGFRL1, CLVS2, STUM, METTL24, ZYG11B, PAFAH2, SLC5A8, CPED1, CHST15, YWHAB, MKLN1, MBNL1, SGMS2, EPS15, ASB8, SUSD6, PTPRN2, FMOD, NUDT12, VAMP7, RNF185, ZFYVE1, PLN, TNFRSF10C, CBX6, AFAP1, IQGAP1, MAMLD1, DOC2B, VPS18, ZNF106, INTS5, SPATA18, ARMH4, MPP7, SUMF2, MRPL19, UBQLN2, GLRB, UBE4B, ANAPC13, TMOD3, SH3BGRL, CAV1, SLC2A4, ITGA2, GALNT1, RTL6, NAV2, SNX33, PIEZO2, ABCF1, NOS1, PARD3B, FOXP2, MYO5B, CHRNA4, STT3A, PLCL1, CHMP3, DAAM1, CYP7B1, CCDC89, GLB1, ELAPOR2, WFS1, KBTBD4, ALDH9A1, ARMH3, KDM5A, ALDH3A2, MYL9, JPH2, POU2F2, G3BP2, ARSJ, MRPS27, XCR1, SREK1IP1, RAB3GAP1, SNX27, CREBRF, MAP2K4, CYP27A1, GMDS, SLC71A1, ACSS3, SOS1, URB1, HECW1, FBXO32, RABGAP1L, KPNA6, ATF6, GTF2A1, ELF1, TACC1, EXOC6B, ROR2, NAGLU, DPY19L3, IRF6, TMED10, MYOCD, TMEM106B, REL, CRACR2A, CGNL1, KIRREL1, DPY19L1, CIMAP3, RASL12, QPCT, CSTF1, PPT1, MIB1, PTN, DOCK9, GPD1L, GNG4, GOT2, ITPRID2, EMP2, EIF4G2, PIAS1, TCF4, CAT, MSN, OSBP, PHACTR2, MINPP1, STIM2, SCN2B, DEFB132, ACTG2, ANOS1, SLC35E3, ESRRG, PLA2G12A, ITIH6, CDC42EP4, THSD4, CLCN3, CPEB3, MTMR12, GPRC5B, DPYSL3, SFT2D2, GNAL, SERPINB5, SEMA3E, SUFU, LPAR3, P4HA2, KCNS1, IQSEC1, RAB27B, PHACTR4, DAB2, PTAFR, SNX19, ADGRL3, ARL6IP5, C1QL3, TMEM35A, SYNJ2, PLA2G15, GDE1, AVPR1A, PPP1R3B, OR51E2, LUZP1, AMIGO1, IL17RA, SLC7A4, UST, PAFAH1B2, GNAQ, MAPRE2, ARL5A, VPS26C, RTCB, TMEM47, TLR5, CSTF2T, MFSD1, PERP, OSMR, NECAB1, TLR8, TGOLN2, CREG1, NCOR1, CDC50A, CAPZA2, HACD2, TM9SF4, MBTPS1, NAAA, AHCYL1, TRAK1, FAIM2, NFIB, OLFML3, ASXL2, ASXL3, RHBDD1, RHOA, FAT4, SLC8A1, AP3B1, INMT, USP8, SARAF, PBXIP1, HS3ST3B1, UBIAD1, CCK, FAM114A2, PAM, MLLT3, SHISA6, AMOT, TSPAN18, ARL1, MBNL2, GCNT2, PDE4D, ZNF429, XBP1, SENP8, RASD2, DDX24, RPA1, ZNF804A, ACP3, ENDOD1, BACE2, PLIN3, RTF1, FAT3, ICMT, CD38, SV2B, KAT6A, YIPF5, MSRB3, AOX1, RSPO2, HADHA, RGL1, MAP1B, DOCK5, EDNRA, PCDHAC2, PCDH1, LMAN1, CLIC4, SLC67A2, ALG1, POLR2A, DPP8, MPZL1, PSMD1, KDSR, FRMPD4, PIPOX, EPHA4, MLYCD, MAN1A1, CCDC69, GAN, ITPR1, GABRQ, GSR, STAT3, PCNX1, DNAJC6, CRYBG1, RABEP1, AHNAK2, SLIT2, NOTCH2, DUSP3, SH3BP4, SACK1B, DCC, SETBP1, B4GALT5, GLI3, SVIL, UGP2, ASTN2, WDTC1, ZNF268, CANX, MBTPS2, FRK, PPP1R2B, HFE, ALG10, SLC2A12, HOXD13, PEAK1, PPP3CB, VAMP3, ENTPD3, RCAN3, PCM1, TRPC4, SLC61A1, ABHD13, MPI, DAAM2, CCDC25, USP6NL, BTBD8, PINK1, ATCAY, KDM3B, STIM1, AFF4, FICD, SHROOM2, MGAT5, FKBP5, BCAS3, MTCL2, NEDD4, HTR7, UBR3, PRKAR2A, SYT6, TPRG1L, SYNRG, MARCHF8, TEAD1, IMPACT, SLC9A9, FIGN, CDH1, FZD1, KDM1B, SPRYD3, LNPK, TOX4, NCOA2, NUCB1, SEC31A, SMPD1, MAP1LC3B, FBXO33, ATRX, CTNNB1, PAPPA, STAM, SETD7, CALD1, USP14, TGFBR3, CMPK1, HIPK1, FEM1B, GLUD2, ZMYND11, USP13, AFF3, HECTD1, JCAD, YIPF1, MIEF1, TMEM64, PTCHD1, PLXDC2, PCDHGA9, SLC9A7, B3GNT2, TMEM242, PSKH1, VCL, SHISA9, PURA, CARNMT1, JAM3, MXRA5, TMX4, P2RY12, PARM1, ABHD2, LDLRAD1, CHPF, ATP6V1B2, ADRA1A, APOBEC3C, ARRB1, CDH3, COX10, COG8, FLNA, OGDH, EIF4E3, RGP1, DNER, METTL14, NFIA, RNF13, SPRR2A, TRIM35, XPR1, GALNT4, RRAGD, PIGS, PRICKLE2, SLC31A1, KIF3B, CRYBG3, PRORP, DNAJB9, ABTB3, NCAPD3, FAM8A1, PRNP, AACS, CAMSAP2, POFUT3, ZBED1, MAGT1, HHAT, ACER2, RP2, CCBE1, ARMCX2, ATP6V0D1, SLC39A9, SLC5A3, TLL1, TTC28, RBBP5, KIF1B, PLP2, IFNAR1, LARGE1, HACD4, ARHGAP42, BMPR2, LGI3, FNIP1, CAND2, GPHN, GPC4, GTF3C4, ATL3, MMGT1, N4BP1, DUSP18, LEPR, CTSO, PAPSS2, MAP1A, ADGRG2, TSPAN6, SRPX, GLB1L2, LIFR, RDX, KANK4, ARHGAP31, EDN3, PPP1CB, ROCK2, CALU, MTF1, CDC73, SYDE2, KIAA1671, TNPO1, CYBB, EMC1, SDR42E1, KCNK6, REST, STX12, MIER1, MCC, MYLK, RDH11, LCA5, RGS7BP, TPP1, PLEKHB2, HEATR5A, SLMAP, NR3C1, SLC30A7, SREBF2, ZC3HAV1, AK4, KPNA4, STARD8, LRP4, SORD, CXCR1, PGAP4, DPH3, TPD52L1, NIPAL3, ZNF813, ATP9A, RETSAT, PCYT1A, KCTD14, MCPH1, GLMP, USP9X, PIGV, CRIM1, SIAE, MPDU1, ASCC3, MYCBP2, MN1, POFUT4, PIGM, CREBL2, RBFOX3, GPR63, SNX18, LAMP2, RBM47, TMED5, AQP5, VANGL1, TNS1, AP1B1, UBXN10, HERPUD1, PPM1L, ATF2, NNT, DSG2, ATP1A2, DHCR24, PRCP, RPS6KA2, GNAO1, ACTN1, ZNF516, ITGA1, LATS1, NR3C2, ZDHHC2, MOB1A, KAT6B, NLGN3, NDUFS1, ATP6AP2, IFT70B, CHP1, LZIC, TRAK2, HSPB6, FUT1, BPNT2, CLOCK, SEC22B, PTPRU, MEIS2, CDS2, SLC35A5, PBX1, PPTC7, MBNL3, PLEKHA6, HSPA13, QSER1, LDLRAD3, MGAT2, NECAP1, NAGA, COLGALT2, OGFOD1, FHIP1A, ANO5, ADAT1, PRKCE, PRKCH, NKX3-1, SEMA3C, RWDD2B, GALC, ABCG2, DDR2, TMEM182, ZBTB20, SOSTDC1, KLHDC10, AGL, GLG1, SCD, MED21, PIGO, CPD, GPATCH11, KLHL4, PAFAH1B1, NCOA4, ERLEC1, DSTN, MYO9A, CFAP126, HK1, SAMHD1, ATXN1L, APP, ZFHX3, PGR, TSPAN1, LEPROT, TRHDE, ZMAT3, IGSF1, NYNRIN, AOC3, KANK1, AKAP7, IQGAP2, RNF180, CTBS, EVI5, ARHGEF12, PTPRF, IL6ST, GIPC2, DIP2C, BLTP2, MYH11, MTMR9, CLASP1, EXOC4, SORBS1, BCL2L1, TM9SF3, SDC3, RSPRY1, ORM2, TLR3, SCN7A, DMD, DNAJC3, LTF, LIMK2, CAVIN1, IPMK, SRD5A2, RPEL1, TMEM131, LIX1, ITIH5, RASSF9, HEXB, USP38, HBEGF, ITPR2, PDK2, PDIA3, POU2F1, HLF, DIPK1A, NEXN, TCF12, CRK, NTRK2, NFE2L1, MFAP3L, ARFGEF2, CHTF8, EIF4EBP2, EYA4, TANC2, CCNG1, SLC27A2, CYP51A1, ULBP3, HUWE1, PANX1, CSRNP3, PEX19, PRRG4, FTO, SPTLC2, MTMR2, BTBD9, PRKG2, SMIM15, EXOC8, ACTR2, RUNX1T1, RPE65, KIAA0319L, SNX12, PIK3CB, SLC24A3, LDLR, HPSE2, EXD2, PCYOX1, TMEM87B, PTGER2, GSPT1, UGGT1, ANGPTL1, ADGRA2, AVL9, DPT, HMBOX1, THSD7B, FCF1, MAML2, SLC45A3, VSTM4, CDC27, SUCLG2, GPD2, PALMD, SPG11, ZNF609, SPTY2D1, PRDM6, SEL1L, NT5E, COG2, PPP2R3A, NDNF, SCAMP1, ANO6, MTOR, DSP, SERINC5, CHRM1, PARVA, WDR1, SLC6A14, TCAF1, M6PR, ATP8B1, SQOR, FGF10, USP46, RNF111, RREB1, ZBTB38, BIRC6, RAPH1, SNTB2, POMK, SYNPO2, CD302, SEC23B, PARP4, HSD17B6, CHMP1B, ARID5B, PIK3CG, BTD, BACH1, NATD1, SEL1L3, PARD3, LDB3, KCNAB1, HIPK3, DYM, CREB3L2, MITF, TSHZ3, NMT1, CIPC, UQCRFS1, TMEM59, NCSTN, KARS1, PDCD4, SCAPER, SEMA5A, ADRA1D, AMFR, VEZF1, ZXDA, DYNC2H1, RBMS3, TMEM231, CCPG1, LPCAT3, RUNDC3B, CNTN1, FZD3, GTF3C1, FOXN3, TSPYL1, SGPL1, PCDH7, PDE5A, NTN1, KLHL9, MAN2A1, KIAA2013, SEC62, CACNA2D1, TANGO6, SERPINA3, PDIA6, METTL9, SOAT1, PLXNB2, PTGER3, TNKS, LIN7C, TNFSF15, TSHZ2, KCNMA1, TAB2, ERBIN, TBC1D9, IGF2R, RXRG, TLR7, TIMM10B, ATF7IP, GALNT2, H3-5, HSDL2, MFAP1, KIF5B, SOX5, PGRMC1, PI4K2A, WASF2, SYNM, ROBO1, MSRA, LCOR, ACP2, SLC9A1, LRRC55, EIF3A, GOLM2, ARL15, GNA11, SLC25A46, AGA, RNASE4, PDZRN4, ABCA1, PHLPP1, SH3GLB1, ARHGAP20, PPP2R5E, SHISAL1, MTMR6, TNRC6B, DNAJC16, ALDH1L2, ZNF652, SLC30A4, CNKSR2, TBC1D5, NHLRC2, PTPN9, HCAR1, APH1B, AARS1, DPP4, UBE4A, SPTLC3, C2, NECTIN3, CD44, DYNC1H1, ST8SIA6, ARHGEF37, CCDC47, HEPH, GPRASP2, OLFM4, APPBP2, FGF7, SCP2, HEG1, KAT2B, PLA2R1, STS, SMOC1, SEZ6L, ADAMTS5, DCTN5, KCNA2, SLAIN2, NKD1, SC5D, MDFIC, PSAP, NOMO1, MSH3, MYOF, DCAF7, MIMS2, TMED7, ELP3, SYT10, ADGRL2, ZNF28, TTBK2, MT1G, RASGRF2, ACLY, AHNAK, CNOT6L, VPS35, SLC47A1, RBM43, JPH4, PLBD2, DBT, LY6G6D, KCNS2, CHURC1, NFATC3, PRKCB, ZNF423, DENND4C, DUSP19, TEX261, APOL6, BCL2L13, DAGLA, FLVCR1, KIF13B, MAGI3, TIFA, GANAB, TNFRSF19, WSCD2, KCNMB1, FER, ATP2A2, GPR161, CPVL, CES2, MPZL3, ENTPD4, MAN2B2, MYADM, SLC7A1, CCNT1, PEG3, RPTOR, ZFYVE9, NIPAL2, DCHS2, BAG5, HSPA4L, EHF, LRP12, PALS1, RNF150
Column: aging-17-206273-s008.xlsx-Supplementary_Table_7-Unnamed_6

Paper: PMC12245195
